Paper: PMC7946625
Source: Rummagene, which extracts columns of genes from supplementary tables. Genes are given as human symbols even where the study used another organism, and not in the table's order.

Column: 41385_2020_344_MOESM1_ESM.docx-2-Marker
Caption: localized SIgA deficiency and lymphocyte accumulation in COPD airways, we obtained lung sections from **1**  Supplemental Fig and Table
Genes (9): IL17A PTPRC CD19 CD4 ITGAE CD8A TNFRSF1A CD86 FCGR1A

Column: 41385_2020_344_MOESM1_ESM.docx-3-Marker
Caption: localized SIgA deficiency and lymphocyte accumulation in COPD airways, we obtained lung sections from **1**  Supplemental Fig and Table
Genes (19): PTPRC CCR7 CD86 CD19 CD36 CD38 NCAM1 IL7R CD68 CD14 FOXP3 CD24 CD4 ITGAE CD163 CD34 MRC1 CCR4 SIGLEC1
